Source: Rummagene, which extracts columns of genes from supplementary tables. Genes are given as human symbols even where the study used another organism, and not in the table's order.

Genes (65): AASS ACAD9 ADAMTS15 AGAP4 AOC2 ATG10 B3GALNT1 BPNT2 CCDC138 CDO1 CENPK CEP162 CFAP44 CPS1 CYB5R4 DCHS2 DNAAF11 ERLIN1 FLVCR1 GLP2R HIBCH HLA-DQA2 HLTF ID2 KDM4D KPNA5 LMAN2L MAP4K5 MAPK9 MATN2 MND1 MNS1 MOG MYEF2 NOL8 NUP35 PHF20 PIEZO2 PIGN PLAC8 PLEKHA3 RAB28 RPS6KA6 SAMD15 SHCBP1 SLC7A2 SLCO1B3-SLCO1B7 SLCO2A1 SLIT2 SPC25 STAC TANC2 THUMPD2 UHRF2 VPS13A ZDHHC21 ZFP30 ZNF100 ZNF251 ZNF283 ZNF404 ZNF420 ZNF514 ZNF566 ZNF699
Column: pone.0023882.s002.xls-file_with_sym-symbol
Caption: of 77 genes whose expression levels were reduced in MATR3-depleted cells (Fig. 4B and **Table S1**)  77 genes whose expression levels were reduced in MATR3-depleted cells. (XLS)  Click here for additional data file

Paper: PMC3157474
